Paper: PMC10656094
Gene lists read by software from the paper's tables and supplementary files (Rummagene). Names were converted to human gene symbols, whatever the organism studied; row order is not kept.

Column: hs9-7-e985-s001.xlsx-Suppl_Table_S4-Gene
Genes (41): APLNR, AFF4, KLF4, PCM1, HERPUD1, SETD2, ATM, RBM15, KAT6B, COL2A1, PTPRO, TLE3, HDAC4, ALDH1L2, TET2, RNASEH2B, MLH3, HEY1, GPHN, NF1, DPYD, ACTB, POLG, GATA6, MECOM, FAT4, CTNNA1, PTCH1, NHERF1, LMO1, INPPL1, FAF1, RAD51C, TLE2, SH3GL1, RECQL4, IL10, TRIP11, TRAF2, MDC1, CPS1

Column: hs9-7-e985-s001.xlsx-Suppl_Table_S5-Gene; hs9-7-e985-s001.xlsx-Suppl_Table_S6-Gene
Genes (31): IL4I1, EHBP1L1, CACNA1B, HJURP, MRPL51, TMEM38A, CROCC, TMEM131L, TNS1, DMRT2, OTP, CCNF, MACF1, HK3, MMRN1, MCM10, LSS, RP1L1, USP45, MYO7B, F2R, DYSF, DNAH2, CDH23, NYX, RASGRP3, DENND3, MYO15A, CACNA1I, MYOM2, LRP2

Column: hs9-7-e985-s001.xlsx-Suppl_Table_S7-CCNF_Ub-targets
Genes (7): RRM2, SLBP, EXO1, CDC6, CCP110, SIRT5, NUSAP1
